Paper: PMC10927503 (part 2 of 2)
Source: Rummagene, which extracts columns of genes from supplementary tables. Genes are given as human symbols even where the study used another organism, and not in the table's order.

Column: pnas.2312150121.sd05.xlsx-Mono_Inf_Bys_Day5_filter-The_DEGs_filtered_by_log2FC_1_between_infected_monocytes_and_bystanders_in_Day5
Genes (200): ACOD1 ADGRE5 AKIRIN2 ANXA1 ANXA2 AREG ARL5B ATF3 B3GNT2 BACH1 BAZ1A BCL2A1 BCL2L11 BHLHE40 BIRC3 BTG1 BTG2 BTG3 C1QA C1QB C1QC C5AR1 CALM2 CD14 CD52 CD83 CDC26 CDKN1A CDKN1B CDV3 CEBPD CFD CHSY1 CITED4 CPEB2 CTSC CXCL2 CYTIP DCUN1D3 DDIT4 DDX3X DDX5 DEGS1 DNAJA1 DOCK8 DUSP1 ECM1 ELL2 EMILIN2 ENO1 ETS2 ETV3 F13A1 FAM111A FAM111B FCGR3A FCN1 FLNA FOLR1 FOS FOSB FOSL2 FOXN2 G0S2 GIMAP1 GIMAP4 GLUL GPR84 HBEGF HERPUD1 HMGB2 HSP90AA1 HSP90B1 HSPA5 HSPA8 HSPH1 ICOSLG ID2 IER3 IFIH1 IL1A IL1B IL1R2 IQGAP1 IRF2BP2 IRF7 IRS2 ISG15 JARID2 JDP2 JUN JUNB JUND KCNJ2 KDM6B KLF4 KYNU LAP3 LDHA LGALS9 LMO4 LTF LYZ MAFB MAP3K1 MAP3K2 MAP3K8 MCL1 MEFV METRNL MT-CO3 MT-CYB MT-ND3 MX1 MXD1 NAMPT NFE2L2 NFIL3 NFKBIA NFKBIZ NLRP3 NR4A2 NRG1 NUDT4 ODC1 PCBP1 PDE4B PELI1 PGD PHACTR1 PHLDA2 PKM PLAUR PLBD1 PLEK PNRC1 PPA1 PPP1R15A PRDM1 PRRC2C PTGS2 PTPN1 RAC1 RACK1 RASGEF1B RBM39 RBSN REXO5 RGCC RHOB RHOH RIGI RPL26 S100A8 S100A9 SAT1 SERPINB1 SERPINB10 SGK1 SLA SLC25A3 SLC2A3 SLPI SMARCA5 SMCHD1 SNAI1 SNX18 SOCS3 SON SP3 SRGN SSR1 SSR3 STAT1 STK17A TAGLN2 TENT5C TET2 TGM3 THBS1 TIMP1 TIPARP TKT TLR2 TNFAIP2 TNFAIP3 TNFRSF1B TNFSF10 TPM4 TRA2A TSPAN13 UGCG VAPB VCAN VIM ZC3H12A ZCCHC2 ZFP36 ZFP36L1 ZFP36L2

Column: pnas.2312150121.sd05.xlsx-Mono_Inf_Bys_Day7_filter-The_DEGs_filtered_by_log2FC_1_between_infected_monocytes_and_bystanders_in_Day7
Genes (219): ACOD1 ACTG1 ADGRE5 ANXA1 ANXA2 AREG ARF1 ARL5B ARRB2 ASRGL1 ATF3 B3GNT2 BACH1 BAZ2A BCL2A1 BCL2L11 BHLHE40 BRD2 BTG1 BTG2 BTG3 C5AR1 CACYBP CALM2 CCND3 CCNI CCPG1 CD14 CD52 CDC26 CDKN1A CDV3 CEBPB CEBPD CHI3L1 CHIC2 CHIT1 CITED4 CLEC2D CTSC CXCL2 CYTIP DCUN1D3 DDIT4 DDX17 DDX5 DEGS1 DNAJA1 DOCK8 DTX3L DUSP1 DUSP2 ECM1 EEF2 EGR1 ELL2 EMILIN2 ETHE1 ETS2 EVI2B EZR FAM111A FAM111B FCN1 FLI1 FOLR1 FOS FOSL2 FOXN2 G0S2 GAPDH GIMAP1 GIMAP4 GNG10 GPR84 GPX1 GSN GYG1 H2AZ1 H3-3A HBEGF HERPUD1 HMGB2 HMOX1 HNMT HSPA8 HSPB1 ID2 IER3 IK IL10 IL1A IL1B IL1R2 IQGAP1 IRF2BP2 IRS2 ISG15 ITM2B JDP2 JUN JUNB JUND KCNJ2 KLF2 KLF4 KYNU LCN2 LDHA LGALS9 LITAF LMO4 LTF LYZ MAFB MAP3K1 MAP3K8 MAT2B MCL1 MEFV METRNL METTL23 MGST1 MTDH MXD1 MYH9 MYO1F NAGK NFIL3 NFKBIA NFKBIZ NLRP3 NOCT NRG1 NRIP1 NUDT4 ODC1 OSM OSTF1 PCBP1 PDE4B PFN1 PGD PHACTR1 PHLDA2 PKM PLAUR PLBD1 PLEK PLIN2 PNRC1 PRRC2C PSMB1 PTPRC RARA RBSN RGCC RGS19 RHOB RIN3 RPL27 S100A12 S100A6 S100A8 S100A9 SERPINB1 SERPINB10 SGK1 SLA SLC1A5 SLC25A3 SLC25A5 SLC2A3 SNAI1 SNX18 SOCS3 SON SPI1 SQSTM1 SRGN SRSF2 STAT1 STK17A TENT5C TGFB1 TGM3 THBD THBS1 THEMIS2 TIMP1 TIPARP TKT TLE3 TMEM50A TNFAIP3 TNFAIP8 TNFRSF1B TPM4 TRA2A TRA2B TRIB1 TRNT1 TSPAN13 TSPO UBE2N UGCG UPP1 USP15 VAPB VCAN VSIR XPO1 YWHAE YWHAQ ZFAND5 ZFP36 ZFP36L1 ZFP36L2 ZYX

Column: pnas.2312150121.sd05.xlsx-Macro_Inf_Bys_Day_5_7-The_DEGs_between_infected_cells_and_bystanders_in_macrophage_in_late_infection
Genes (1383): ABCA1 ABCF1 ABHD2 ACAP2 ACER3 ACIN1 ACOD1 ACOT13 ACP2 ACSL4 ACTB ACTN4 ACTR3 ACVRL1 ADAM9 ADAP2 ADAR ADGRE5 ADI1 ADK ADNP ADRM1 AFF1 AFF4 AFTPH AGFG1 AGPS AGTRAP AHNAK AIF1 AIFM1 AIG1 AIMP1 AK2 AKAP13 AKAP8L AKIRIN2 AKT2 ALDH2 ALOX5AP AMBN AMDHD2 ANAPC11 ANAPC13 ANAPC15 ANKFY1 ANKRD11 ANKRD49 ANXA11 ANXA7 AP2B1 API5 APLP2 APOE APP APRT ARCN1 AREG ARF1 ARF3 ARF6 ARFGAP3 ARGLU1 ARHGAP15 ARHGAP17 ARHGAP25 ARHGAP26 ARHGAP30 ARHGAP45 ARHGDIB ARHGEF2 ARID4A ARID4B ARL11 ARL2 ARL4C ARL5B ARPC2 ARPC4 ARPP19 ARRB1 ARRDC3 ASAH1 ASRGL1 ATF3 ATF4 ATG3 ATG5 ATL3 ATOX1 ATP13A3 ATP2B1 ATP5MC3 ATP5MG ATP5PD ATP6AP1 ATP6V0B ATP6V0C ATP6V0D1 ATP6V0E1 ATP6V1B2 ATP6V1D ATP6V1F ATP6V1G1 ATP6V1H ATXN7 AZIN1 B3GNT2 B3GNT5 B4GALT1 BACH1 BAG1 BAG3 BATF BAZ1A BBX BCAP29 BCAS2 BCCIP BCL2 BCL2A1 BCL2L11 BCLAF1 BHLHE40 BID BIRC3 BIRC5 BLNK BMP2K BNIP2 BNIP3L BOD1L1 BRD7 BRI3 BRIX1 BST2 BTF3 BTF3L4 BTG1 BTG2 BTG3 BUD23 BUD31 C3AR1 C5AR1 CACUL1 CACYBP CALM2 CALR CANX CAPG CAPN15 CAPNS1 CAPRIN1 CAPZA1 CARD6 CASP10 CAST CBX3 CBX5 CCDC59 CCDC69 CCDC88A CCDC90B CCDC93 CCL2 CCL4 CCM2 CCND3 CCNG2 CCNL1 CCR1 CCR5 CCT6A CCT8 CCZ1 CD14 CD163 CD164 CD2 CD274 CD300A CD300C CD44 CD46 CD48 CD63 CD68 CD74 CD82 CD83 CD86 CD9 CD99 CDC25B CDC26 CDC34 CDC5L CDKN1A CDKN1B CDV3 CEBPB CEBPD CEBPG CELF2 CENPE CENPF CENPX CEPT1 CFD CGAS CGGBP1 CHCHD2 CHD2 CHD9 CHIC2 CHRAC1 CHRNB2 CHSY1 CHTOP CIB1 CISD2 CITED4 CKAP2 CKS2 CLEC2B CLEC2D CLIP1 CLK1 CLTA CMTM6 CNDP2 CNIH4 CNOT4 CNPY3 COMMD3 COMMD6 COQ10A CORO1B CORO1C COX5B COX6A1 COX6B1 COX7C CREBBP CREG1 CRKL CSDE1 CSF1R CSF2RA CSF3R CSGALNACT2 CSNK1A1 CSNK2A1 CSNK2B CSTB CTR9 CTSA CTSC CTSD CTSH CTSL CTSS CTSZ CXCL10 CXCL16 CXCL2 CYBA CYBB CYBRD1 CYFIP1 CYLD CYSTM1 CYTH1 DARS1 DAXX DAZAP1 DBI DCAF7 DCP2 DCUN1D3 DDIT4 DDX1 DDX17 DDX21 DDX3X DDX5 DDX60 DEDD DEK DENND5A DENR DERL2 DHRS11 DHX58 DIAPH1 DIAPH2 DNAJA1 DNAJA2 DNAJB1 DNAJB11 DNAJB4 DNAJC13 DNAJC2 DNAJC3 DNAJC8 DNASE1L1 DNASE2 DOK2 DPM1 DPYSL2 DRAM2 DRG1 DTD2 DTX3 DUSP1 DUSP2 DUSP6 DUT DYNC1H1 DYNC1I2 DYNC1LI1 DYNLL1 DYNLL2 DYNLT3 DYRK1A EBAG9 ECHS1 ECM1 ECPAS EDEM1 EDEM3 EDF1 EEIG2 EGR1 EHBP1L1 EID3 EIF1 EIF1AY EIF2S1 EIF2S2 EIF3A EIF3D EIF3E EIF3F EIF3G EIF3H EIF3J EIF3K EIF3M EIF4A1 EIF4E EIF4EBP1 EIF4G1 EIF4G2 EIF4G3 EIF4H EIF5A EIF5B EIF6 ELL2 EMD EMG1 EMILIN2 EMP1 EMP3 ENPP4 ENTPD4 EPRS1 EPSTI1 ERBIN ERLEC1 ESD ESF1 ESRRA ETFA ETFB ETHE1 ETNK1 ETS1 ETS2 ETV3 EWSR1 FABP3 FAM107B FAM111A FAM111B FAM133B FAM204A FAM32A FAM50A FAM76A FBXL14 FBXW11 FCER1G FCGR1A FCGR3A FCGRT FCHSD2 FEM1C FERMT3 FES FGD2 FGD4 FH FKBP11 FKBP3 FKBP4 FLI1 FLNA FNBP4 FNDC3B FNIP1 FNIP2 FOLR1 FOS FOSB FOXN3 FOXP1 FTH1 FTL FUNDC1 FXR1 FYB1 FZD4 G0S2 GABPA GADD45B GALNT1 GAPDH GBP1 GCC2 GDI2 GGA2 GGH GGPS1 GHITM GIGYF1 GIGYF2 GIMAP1 GIMAP4 GIMAP6 GIMAP7 GIMAP8 GIT2 GLIPR2 GLMP GLRX GLRX3 GLRX5 GLUD1 GLUL GM2A GMFG GMPR GNA13 GNG10 GNPNAT1 GNS GOLGB1 GPD2 GPNMB GPR171 GPR183 GPX1 GRB2 GRN GRPEL1 GSK3B GSN GTF2B GTF2E2 GTF2F1 GTF2H1 H2BC5 H3-3A HACD4 HADH HBEGF HCK HDAC1 HDGFL3 HECTD1 HERC5 HERPUD1 HEXA HGS HGSNAT HIF1A HIGD2A HK3 HLX HMGB1 HMGB2 HMGN1 HMGN2 HMGN3 HMMR HMOX1 HNRNPA1 HNRNPDL HNRNPF HNRNPH3 HNRNPL HNRNPUL1 HP1BP3 HPGD HPRT1 HPS4 HSD17B10 HSD17B12 HSD3B7 HSPA5 HSPA8 HSPB1 HSPD1 HSPH1 HUWE1 IARS1 ICAM1 ID1 ID2 IER2 IER3 IER5 IFI30 IFI44L IFI6 IFIH1 IFIT3 IFITM1 IFITM3 IFNAR2 IFNGR1 IFNGR2 IGF2BP3 IGF2R IK IL10 IL10RA IL18BP IL1A IL1B IL1RAP IL2RG ILK IMP4 INPP5D INSIG1 IQGAP1 IQGAP2 IRAK2 IRF1 IRF2BP2 IRF5 IRF7 IRF8 IRS2 ISCA1 ISCU ISG15 ISG20 IST1 ITGA4 ITGAL ITGB1 ITGB2 ITM2B ITSN2 JAK1 JAK2 JAK3 JARID2 JCHAIN JDP2 JMJD1C JPT1 JTB JUN JUNB JUND KCTD12 KDM2A KDM6B KHDRBS1 KIAA1191 KIF1B KIF5B KLF10 KLF2 KLF4 KLF6 KMT2A KMT2D KNL1 KPNA4 KYNU LAGE3 LAMP2 LAMTOR1 LAMTOR2 LAMTOR3 LAMTOR4 LAMTOR5 LAP3 LAPTM4A LARP4 LARP4B LARP7 LENG8 LEPROTL1 LGALS1 LGALS3BP LGALS8 LGALS9 LGMN LIN7C LIPA LLPH LMNB1 LMO4 LPAR6 LPIN2 LRP1 LRP10 LRPAP1 LRRC59 LRRC8D LSM12 LST1 LTBR LTF LY6E LY96 LYN LYPLA2 LYSET M6PR MAD2L2 MAFB MANF MAP2K2 MAP2K3 MAP2K5 MAP3K1 MAP3K8 MAP4K4 MAP7D1 MAPK1IP1L MAPK6 MARCKS MARCKSL1 MAT2B MAX MBNL1 MCM3 MEA1 MED10 MED6 MERTK METAP2 METRNL METTL23 MFSD12 MGA MGAT1 MIB1 MICOS10 MID1IP1 MIDN MKI67 MKLN1 MLEC MLF2 MOB1A MORC3 MORF4L1 MOV10 MPC1 MPG MPHOSPH9 MPP1 MRPL15 MRPL17 MRPL20 MRPL24 MRPL27 MRPL28 MRPL30 MRPL32 MRPL35 MRPL38 MRPL40 MRPL41 MRPL42 MRPL55 MRPL58 MRPS18A MRPS6 MS4A4A MS4A7 MSN MSRB1 MT-CYB MT-ND2 MT-ND3 MT-ND4 MT-ND5 MT-ND6 MTPN MTSS1 MVP MX1 MX2 MXD1 MYH9 MYLIP MYO1G MZB1 N4BP1 NAA20 NAA50 NACA NACC1 NAGK NAMPT NARS1 NBEAL1 NBN NCBP1 NCF2 NCF4 NCK1 NCKAP1L NCOA4 NCOR1 NDEL1 NDUFA5 NDUFA6 NDUFA7 NDUFAF3 NDUFB10 NDUFB11 NDUFB2 NDUFB3 NDUFB4 NDUFB6 NDUFB8 NDUFB9 NDUFC2 NDUFS3 NDUFS4 NDUFS8 NDUFV1 NEDD8 NELFE NEXN NFAT5 NFE2L1 NFIL3 NFKB2 NFKBIA NFKBIZ NFYC NHERF1 NHP2 NIBAN1 NIFK NIPBL NKTR NLRP3 NME2 NMI NMT1 NOC3L NOCT NOL7 NOP16 NOP56 NOP58 NOTCH2 NPC2 NPL NPM1 NR1H3 NRIP1 NRP2 NSD2 NUCB1 NUCLEOLIN NUDT14 NUFIP2 NUP50 NUSAP1 NUTF2 OAS2 ODC1 OLA1 ORC4 OS9 OSBPL1A OSM OSTF1 OSTM1 P4HA1 PABPC4 PAFAH1B1 PAIP1 PAIP2B PANK3 PARP12 PARP9 PCBD2 PCBP1 PCBP2 PCF11 PCLAF PDCD10 PDCD5 PDCD6 PDE12 PDE4B PDIA6 PDS5B PEDS1 PELI1 PES1 PFDN1 PGD PHACTR1 PHC3 PHF11 PHF5A PHF6 PHLDA2 PICALM PIK3R1 PIKFYVE PILRA PIM1 PIM3 PIN4 PLA2G7 PLAUR PLCG2 PLD3 PLEC PLEKHB2 PLEKHF2 PLEKHO1 PLGRKT PLIN2 PMAIP1 PMEPA1 PML PNISR PNN PNRC1 PNRC2 POLB POLR1D POLR2A POLR2E POLR2G POLR2K POMP POP5 POR POU2F2 PPDPF PPIA PPIB PPIH PPP1CB PPP1R10 PPP1R15A PPP1R18 PPP1R9B PPP2CA PPP2R2A PPP4C PPP4R2 PPP4R3B PRCP PRDM1 PRDM2 PRDX1 PRDX4 PRICKLE4 PRKAR1A PRKCB PRKCD PRMT1 PRPF38B PRPF39 PRPF8 PRRC2C PSMA3 PSMA4 PSMA6 PSMB10 PSMB6 PSMB9 PSMC4 PSMD14 PSMD2 PSMD4 PSMD7 PSMD8 PSME2 PSMF1 PTBP3 PTGER4 PTK2B PTMA PTP4A2 PTPN1 PTPN12 PTPN6 PTPRA PTPRCAP PTPRE PTPRJ PUF60 PUM2 PURB R3HDM4 RAB10 RAB14 RAB1A RAB20 RAB35 RAB5A RAB5C RAB6A RABEP1 RAC1 RAC2 RAD23A RAD23B RAD9A RALB RAMP2 RANBP1 RAP1B RARA RASA3 RASGEF1B RBBP6 RBM15 RBM18 RBM19 RBM33 RBM34 RBM39 RBM8A RBPJ RBX1 RC3H1 REEP5 REL RESF1 RETREG2 REXO5 RFXANK RGCC RGS1 RGS10 RGS19 RGS2 RHBDF2 RHOA RHOB RHOG RHOH RIGI RILPL2 RIN3 RIOK3 RIPK1 RNASEK RNASET2 RNF149 RNF181 RNF19B RNF217 ROCK2 RPL11 RPL15 RPL17 RPL23A RPL26 RPL26L1 RPL27 RPL32 RPL35A RPL36AL RPL38 RPL39 RPL4 RPL7L1 RPL8 RPLP1 RPS15A RPS18 RPS19 RPS19BP1 RPS2 RPS25 RPS28 RPS3A RPS6KA1 RPS6KB1 RPS8 RRBP1 RRP15 RRP8 RSL1D1 RSL24D1 RSRC2 RTF1 RTN4 RTP4 RUFY3 RWDD1 S100A11 S100A6 S100A8 S100A9 SAFB2 SAMHD1 SAMSN1 SAP18 SASH3 SAT1 SBNO1 SCAF11 SCAND1 SCARB2 SCPEP1 SDAD1 SDF4 SEC11A SEC13 SEC31A SEC63 SEL1L SELENOH SELENOS SELENOW SEPTIN11 SEPTIN9 SERINC1 SERPINB1 SERPING1 SERTAD1 SETD2 SETX SF3A1 SF3A2 SF3B2 SF3B6 SFPQ SGK1 SGPL1 SH3BP2 SHISA5 SIAH1 SIGLEC1 SIK1 SIKE1 SIRPA SIRT1 SIVA1 SKIC8 SLA SLBP SLC11A1 SLC15A3 SLC20A1 SLC25A3 SLC25A5 SLC2A3 SLC38A2 SLC3A2 SLC44A1 SLC5A3 SLC6A6 SLC71A2 SLC8B1 SLPI SLTM SMARCA2 SMARCA4 SMARCC1 SMARCE1 SMC2 SMC6 SMCHD1 SMIM3 SMN1 SMNDC1 SMU1 SNAP29 SNRNP200 SNRNP27 SNRPB2 SNRPC SNRPD1 SNRPD3 SNRPG SNW1 SNX18 SNX2 SNX24 SNX3 SNX5 SNX6 SNX9 SOCS1 SOCS3 SOD1 SOD2 SON SOX4 SP110 SP140 SP3 SPATS2L SPCS1 SPCS2 SPEN SPP1 SPPL2A SQSTM1 SREK1 SREK1IP1 SRGN SRI SRP14 SRP19 SRP54 SRP72 SRPK1 SRPK2 SRPRA SRRM2 SRSF1 SRSF2 SRSF3 SRSF4 SRSF5 SRSF7 SSB SSBP1 SSH2 SSR4 SSU72 ST13 ST6GALNAC4 STAT1 STAT2 STIP1 STK10 STK17A STK17B STMN1 STOM STOML2 STX11 SUCLG1 SUCLG2 SUGT1 SULT1A3 SUPT16H SUZ12 SYAP1 SYF2 SYNCRIP SYS1 SZRD1 TAB2 TAF10 TAF12 TAF7 TAGAP TAOK3 TARDBP TASOR TAX1BP1 TBC1D1 TBL1XR1 TBL2 TCERG1 TCF12 TCF4 TCF7L2 TCIRG1 TENT4B TENT5A TENT5C TERF1 TFEC TFIP11 TGFB1 TGOLN2 THEMIS2 THOC2 THOC7 THRAP3 TIA1 TIMM13 TIMM8B TIMP1 TIMP2 TIPARP TLE3 TLN1 TLNRD1 TLR2 TLR4 TLR8 TM2D1 TMBIM1 TMCO1 TMED4 TMED9 TMEM123 TMEM131L TMEM163 TMEM176B TMEM205 TMEM208 TMEM230 TMEM243 TMEM268 TMEM50A TMEM86B TNFAIP2 TNFAIP3 TNFRSF1A TNFRSF1B TNFRSF21 TNFSF10 TNFSF13B TNFSF9 TNIP1 TNPO2 TNRC6B TOB2 TOMM70 TOPORS TOX4 TPD52 TPM4 TPR TPST1 TPST2 TPX2 TRA2A TRA2B TRAFD1 TRAPPC1 TRAPPC2L TRAPPC5 TRIB1 TRIM14 TRIM25 TRIM38 TRIM8 TRMT112 TRPC4AP TRPV2 TSPAN13 TTC1 TTF2 TTLL12 TUBB TWF2 TXN TXNDC12 TXNDC5 TXNIP TXNRD1 TYROBP U2SURP UBALD2 UBAP2L UBB UBC UBE2B UBE2K UBE2V2 UBL5 UBN1 UBXN1 UBXN8 UCHL3 UCP2 UGCG UGP2 UNC93B1 UQCR10 USP3 USP36 USP6NL USP7 USP8 USP9X UTP14A UVRAG UXT VAMP8 VAPB VAT1 VAV3 VCAM1 VCAN VCPIP1 VDAC1 VDAC2 VEGFB VIM VMA21 VPS25 VPS26A VPS29 VPS35 VPS36 VRK2 VSIR WAC WAPL WARS1 WAS WASHC4 WDR1 WDR33 WDR43 WDR75 WIPF1 WNK1 WSB1 WTAP WWOX XBP1 XIAP XPO1 YKT6 YWHAE YWHAG ZBTB38 ZBTB7A ZC3H11A ZC3H12C ZC3HAV1 ZDHHC17 ZFAND2A ZFAND5 ZFAND6 ZFP36 ZFP36L1 ZFP36L2 ZFP91 ZFR ZFYVE16 ZMAT2 ZMYND11 ZMYND8 ZNF146 ZNF148 ZNF207 ZNF644 ZNF655 ZNF664 ZNF706 ZNF800 ZNFX1 ZNHIT1 ZNRD2 ZRANB2 ZWILCH ZYX
